Paper: PMC9271076
Gene lists read by software from the paper's tables and supplementary files (Rummagene). Names were converted to human gene symbols, whatever the organism studied; row order is not kept.

Column: 41467_2022_31693_MOESM3_ESM.xlsx-Figure_4a-Unnamed_1
Genes (61): ADA, ARTN, AXIN1, CCL11, CCL13, CCL19, CCL2, CCL20, CCL23, CCL25, CCL28, CCL3, CCL4, CCL7, CCL8, CD244, CD274, CD40, CD5, CD6, CD8A, CDCP1, CLTC, CSF1, CST5, CX3CL1, CXCL1, CXCL10, CXCL11, CXCL5, CXCL6, CXCL9, DNER, FGF19, GDNF, HGF, IL10, IL10RB, IL12B, IL18, IL4, IL5, IL6, IL7, KITLG, LIFR, LTA, MMP10, OSM, S100A12, SIRT2, STAMBP, SULT1A1, TNF, TNFRSF11B, TNFRSF9, TNFSF10, TNFSF11, TNFSF12, TNFSF14, VEGFA

Column: 41467_2022_31693_MOESM3_ESM.xlsx-Figure_4a-Unnamed_14; 41467_2022_31693_MOESM3_ESM.xlsx-Figure_4a-Unnamed_26; 41467_2022_31693_MOESM3_ESM.xlsx-Figure_4a-Unnamed_46; 41467_2022_31693_MOESM3_ESM.xlsx-Figure_4a-Unnamed_65; 41467_2022_31693_MOESM3_ESM.xlsx-Figure_4a-Unnamed_73; and 4 more
Genes (60): ADA, ARTN, AXIN1, CCL11, CCL13, CCL19, CCL2, CCL20, CCL23, CCL25, CCL28, CCL3, CCL4, CCL7, CCL8, CD244, CD274, CD40, CD5, CD6, CD8A, CDCP1, CSF1, CST5, CX3CL1, CXCL1, CXCL10, CXCL11, CXCL5, CXCL6, CXCL9, DNER, FGF19, GDNF, HGF, IL10, IL10RB, IL12B, IL18, IL4, IL5, IL6, IL7, KITLG, LIFR, LTA, MMP10, OSM, S100A12, SIRT2, STAMBP, SULT1A1, TNF, TNFRSF11B, TNFRSF9, TNFSF10, TNFSF11, TNFSF12, TNFSF14, VEGFA

Column: 41467_2022_31693_MOESM3_ESM.xlsx-Figure_4b-Kinetics_of_CXCL-10_CXCL11_IFN-gamma_MCP-2_IL-6_and_MCP-3_NPX_normalized_protein_expression
Genes (5): CCL7, CCL8, CXCL10, CXCL11, IL6
